Paper: PMC8150794
Source: Rummagene, which extracts columns of genes from supplementary tables. Genes are given as human symbols even where the study used another organism, and not in the table's order.

Column: sensors-21-03319.nxml--Label; sensors-21-03319.nxml--Gestures_Label
Caption: used to extract the features for each gesture from sensors data and label it. **Table 4**  ASD children data set descriptionG1G2G3G4G5G6G7G8G9G10G11G12
Genes (7): GPANK1, MSH5, WHR1, C6orf47, BAG6, PRB3, CLIC1
